Paper: PMC11609433
Source: Rummagene, which extracts columns of genes from supplementary tables. Genes are given as human symbols even where the study used another organism, and not in the table's order.

Column: main.nxml-Table_1-Gene
Genes (12): BRME1, EIF3CL, FLII, KRT5, LRP3, MAPK15, OR5K1, PLCD1, SLC45A2, TP53, TTK, TYR

Column: mmc1.xlsx-Sheet4-Gene
Genes (380): ACSF3, ADD1, ADGRE5, AGPAT1, AHR, AHRR, AKAP6, ALLC, ALPK2, ANKRD11, ANKRD18A, ANKRD55, ANKS1B, ANO3, APOO, ARAP2, ARHGAP15, ARID1B, ASCC3, ASIP, ATL3, ATP5PB, BAALC, BCKDHB, BHLHE23, BRD10, BRD2, C13orf42, C1QTNF7, CACNG4, CADPS, CADPS2, CAPN5, CASP3, CCDC167, CCDC170, CCDC25, CCDC91, CCL5, CCND2, CDC20B, CDH10, CDH6, CDH9, CDHR3, CDKN2B, CELF4, CENPF, CENPW, CEP128, CHD5, CHMP1A, CHMP4B, CLCN5, CLEC19A, CLPTM1L, CNTNAP2, CNTNAP5, COLEC10, CREB3L1, CRISPLD1, CSGALNACT1, CSMD1, CSMD2, CSRNP3, CTLA4, CTNNA2, CTTNBP2, CUL2, CXXC4, CYB5R5, CYLC2, CYP2C18, CYRIA, DAB1, DCAF8L1, DCC, DDAH1, DDHD1, DDR1, DDX18, DHX40, DIAPH2, DLG2, DLGAP2, DMRTA1, DNAJC5, DPF3, DPYD, DSC1, DYM, EFHD1, EIF3CL, EIF4G3, ELAPOR2, EN1, ENPP6, EPRS1, ERCC6L2, ETAA1, ETV1, EXD3, EXPH5, EYA4, FA2H, FAIM2, FAM135B, FAM181B, FAM241A, FAM3C, FBH1, FBXO11, FGF9, FLII, FOCAD, FOXB1, FOXN2, FOXP1, FOXP4, FTSJ1, FZD8, GALNT13, GALNTL6, GARRE1, GATA3, GFRA2, GIPC3, GLI3, GNAL, GNAS, GOLT1A, GRIA4, GRK5, GRM1, H4C13, HACE1, HAND2, HDAC9, HECW2, HEPACAM2, HKDC1, HLA-DQA1, HLA-DQB1, HPRT1, HS3ST4, HTR1B, HTT, IER5, IGF2BP2, IGFN1, IL12A, INSIG2, IPO8, IRF4, IRX1, IRX5, IRX6, ITGA9, ITPK1, IZUMO3, JADE3, KAZN, KCNH7, KCNJ6, KCNQ5, KCTD8, KLF14, KLHL13, KLHL4, KRT5, KRT85, KYNU, LAMB4, LINGO2, LMO4, LMO7, LOXL1, LPP, LRCH2, LRFN2, LRP2, LRP3, LRP5, LRRC23, LRRIQ1, LY6G6C, LY86, LYZL2, MACROD2, MAGEC2, MAMDC2, MAN1C1, MAN2A1, MAPK15, MC1R, MCTP2, MDGA1, METTL15, MEX3B, MFAP4, MICA, MIF, MITF, MLPH, MMP8, MOXD1, MPDZ, MSH2, MTAP, MTMR9, MTUS2, MX2, MYOM2, NAV3, NCAM2, NCKAP5L, NCOA6, NDST4, NDUFV2, NMD3, NMUR2, NOBOX, NRXN1, NRXN3, NTRK3, NXPH1, ODAD2, OPCML, OR11A1, OR5K1, OTOL1, PABPC5, PAPOLA, PARN, PATL2, PAXBP1, PCBD2, PCDH10, PCDH7, PCDH9, PDE4B, PDGFC, PDILT, PGBD5, PGM2L1, PHYHIP, PIK3C3, PIK3R1, PLCB1, PLCD1, PLCE1, PLD5, POU5F1B, PPFIA2, PPFIBP2, PPP1R2, PRB1, PRB4, PREX1, PRKD3, PRL, PROK2, PROX1, PSAT1, PSG11, PSMD7, PTPN14, PTPRD, PUS7, RAB20, RALY, RBFOX1, RCAN2, RCC2, RELN, RGL1, RGS22, RHOBTB1, RHOU, RIPK4, RMDN2, RNF144A, RORA, RPS6KA3, RPS6KB1, RSPO3, SALL3, SAMD3, SASH1, SATB1, SATB2, SBF2, SCUBE1, SEC23A, SETBP1, SGCG, SH3BP5L, SHISAL2B, SI, SIPA1L2, SLC25A27, SLC45A2, SLC5A10, SLITRK1, SMPD1, SNRPN, SNX10, SOCS6, SORCS1, SORCS3, SOX9, SPRY2, SPTB, SRSF6, STIM2, STN1, STXBP4, SULT1E1, SUPT20HL1, SYNE3, TAF3, TAF7L, TAOK1, TBC1D32, TCF4, TCP11L1, TDRD3, TERT, TEX15, TGFA, TGFBR2, TGM3, THSD7A, THUMPD2, TIPARP, TLR4, TMC3, TMEFF2, TMEM131L, TMEM215, TMEM26, TMEM51, TNFSF11, TP53, TPO, TPP2, TPST2, TRIML1, TSHZ2, TTC27, TTC32, TTK, TTLL7, TYR, TYW1, UBE2E2, UCP3, UQCC1, USP38, UST, VEPH1, WDR11, WDR35, WDR7, WDR75, WFDC9, XXYLT1, ZBTB10, ZBTB25, ZFHX3, ZFHX4, ZNF208, ZNF385B, ZNF511-PRAP1, ZNF521, ZNF582, ZNF704, ZNF804B, ZNF805, ZPLD1
